Gene lists read by software from the paper's tables and supplementary files (Rummagene). Names were converted to human gene symbols, whatever the organism studied; row order is not kept.

Genes (1892): AAGAB, AARS1, AARSD1, ABCB1, ABCB7, ABCC1, ABHD14B, ABHD17B, ABHD3, ABI1, ABL1, ABTB3, ACAD11, ACAP2, ACBD6, ACO2, ACTB, ACTG1, ACTN4, ACTR10, ADAR, ADGRE2, ADGRE5, ADIPOR1, ADIPOR2, ADNP2, ADPGK, ADPRS, ADSL, ADSS2, AFF4, AFTPH, AGGF1, AGK, AGO2, AGO3, AGO4, AGPAT4, AGTPBP1, AHR, AKAP12, AKAP13, AKNAD1, AKT3, ALDH1A1, ALG13, ALG9, ALYREF, AMBRA1, AMD1, AMFR, AMZ1, ANAPC10, ANAPC5, ANKHD1, ANKRD13D, ANKRD27, ANKRD28, ANKRD36C, ANTXR2, ANXA7, AOPEP, AP1G1, AP3B1, AP3M1, AP3S1, AP3S2, APBB1IP, APC, AQR, ARAP1, ARB2A, AREG, ARF1, ARF4, ARFGEF1, ARFGEF2, ARG2, ARGLU1, ARHGAP10, ARHGAP21, ARHGAP26, ARHGAP5, ARHGDIB, ARHGEF18, ARHGEF7, ARID1A, ARID1B, ARID2, ARID4A, ARID4B, ARK2N, ARL4A, ARL5A, ARL5B, ARL6IP1, ARMC8, ARPC1A, ARPC1B, ARPC3, ARRDC2, ARRDC3, ASAP1, ASB3, ASH2L, ASXL1, ASXL2, ATAD2, ATAD2B, ATAD5, ATF2, ATF3, ATF4, ATF7, ATF7IP, ATG101, ATG13, ATG14, ATG5, ATP11A, ATP11B, ATP11C, ATP1B3, ATP2B4, ATP2C1, ATP5F1C, ATP5F1E, ATP5MC2, ATP5MC3, ATP5ME, ATP5MJ, ATP5MK, ATP5PO, ATP6AP2, ATP6V0C, ATP6V1H, ATP8A1, ATP9B, ATR, ATRX, ATXN2, ATXN2L, ATXN3, ATXN7, ATXN7L3B, AVL9, AVP, B2M, B4GALT5, B4GALT6, BAALC, BACC1, BAG4, BANP, BAZ1A, BBLN, BCKDHA, BCL11A, BCL2, BCL2A1, BCL2L13, BCL6, BCL7A, BCOR, BCR, BHLHE40, BIRC2, BIRC3, BLTP1, BLTP3A, BLTP3B, BMERB1, BMP6, BMPR2, BNIP3L, BORCS5, BRAP, BRCA2, BRD2, BRIP1, BRWD1, BSCL2, BSDC1, BTAF1, BTBD1, BTBD10, BTBD7, BTBD9, BTD, BTF3, BTG1, BTG2, C1QTNF4, C1orf21, C2CD5, C3orf38, C8orf76, CA2, CAAP1, CABLES1, CACUL1, CALCOCO2, CALHM6, CALM1, CALM2, CAMK1D, CAMTA1, CAND1, CAPN7, CAPZA1, CASD1, CASP2, CASTOR2, CAT, CAVIN2, CBX4, CCDC12, CCDC138, CCDC200, CCDC85B, CCDC91, CCDC97, CCNB1IP1, CCND2, CCNG1, CCNH, CCNI, CCNK, CCNT1, CCNT2, CCNY, CCSER1, CCT5, CD109, CD164, CD302, CD44, CD53, CD55, CD58, CD69, CD74, CD83, CD99, CDC14A, CDC27, CDC42, CDK11A, CDK14, CDK17, CDK2AP1, CDK6, CDK8, CDKAL1, CDKN1A, CDS2, CDV3, CDYL, CDYL2, CEBPB, CEBPZ, CELF1, CELF2, CEMIP, CENATAC, CENPU, CEP135, CEP170, CEP20, CEP43, CEP83, CEP85L, CEP95, CERK, CERT1, CFAP210, CHCHD3, CHD1L, CHD4, CHD6, CHD8, CHD9, CHKB, CHMP1B, CHMP3, CHORDC1, CHPT1, CHURC1, CIAO2A, CIAO2B, CIRBP, CIRSR, CKAP5, CKS2, CLASRP, CLEC11A, CLIP1, CLN5, CLN6, CMIP, CMSS1, CNOT11, CNOT4, CNOT6L, CNOT8, CNST, COA1, COG3, COG5, COIL, COMMD6, COMMD7, COP1, COPE, COPS4, COQ10B, COQ8A, CORO7, COX16, COX17, COX5A, COX7C, CPLANE1, CPSF6, CRACD, CRAMP1, CRBN, CRCP, CREBBP, CREBRF, CREM, CRHBP, CRIM1, CROCC, CRPPA, CRTC3, CRYZL1, CSDE1, CSE1L, CSF3R, CSNK1E, CSNK1G1, CSNK2B, CSRNP1, CSTF3, CSTPP1, CTBP2, CTCF, CTDSPL2, CTNNA1, CTNNB1, CTNND1, CTR9, CTSD, CTSW, CUL3, CUL4A, CUL5, CWF19L1, CXCL2, CXCL3, CXCL8, CXCR4, CYB5R4, CYBA, CYCS, CYFIP2, CYLD, CYP51A1, CYRIA, CYRIB, CYSTM1, CYTIP, CZIB, DACH1, DAP, DARS1, DAZAP1, DAZAP2, DCAF1, DCAF5, DCAF8, DCP1A, DCTN2, DCTN4, DDIT4, DDX17, DDX18, DDX19B, DDX21, DDX24, DDX27, DDX39B, DDX3X, DDX3Y, DDX5, DDX6, DENND10, DENND11, DENND1B, DENND4C, DENND5A, DENND6A, DEPDC5, DGKD, DHRSX, DHX30, DHX32, DHX36, DHX57, DHX9, DIDO1, DIP2B, DIPK1B, DIPK2A, DIS3L2, DLD, DLST, DMAC2L, DNAAF2, DNAAF9, DNAJA1, DNAJB1, DNAJB6, DNAJC1, DNAJC15, DNAJC2, DNAJC25, DNAJC7, DNM1L, DNMBP, DNTTIP2, DOCK8, DOP1A, DOP1B, DPP8, DRG1, DSE, DST, DSTYK, DTD1, DTL, DTNB, DTNBP1, DUSP1, DUSP16, DUSP2, DUSP6, DYNC2I1, DYNLL1, DYNLT2B, DYNLT5, EAPP, ECD, EDRF1, EEA1, EEF1A1, EEF1AKMT2, EEF1D, EEF1G, EEF2, EEIG2, EFR3A, EFTUD2, EGR1, EI24, EIF2AK2, EIF2S2, EIF2S3, EIF3J, EIF4A1, EIF4A2, EIF4A3, EIF4EBP3, EIF4G2, EIF5, EIF5A, EIF5B, ELAPOR2, ELL2, ELP2, EMC3, EMP1, EMP3, ENO1, ENSA, EP300, EPC1, EPG5, EPRS1, EPS15, EPSTI1, ERAP2, ERCC1, ERCC5, ERCC6L2, EREG, ERG, ERGIC1, ERGIC3, ERH, ERO1B, ERVK3-1, ESCO1, ETFDH, ETV3, ETV6, EVA1B, EVA1C, EXOC6, EXOC6B, EXT1, EZH2, EZR, FADS3, FAF1, FAF2, FAM117B, FAM168B, FAM174C, FAM177A1, FAM228B, FAM43A, FAM76B, FAR1, FARSB, FBXL20, FBXL5, FBXO3, FBXO33, FBXO42, FBXO7, FBXW7, FCHO2, FCHSD2, FGD3, FGFR1OP2, FHIP2A, FILIP1L, FIP1L1, FKBP1A, FKBP2, FKBP5, FLNA, FLT1, FLT3, FNBP4, FNDC3A, FNIP1, FNTA, FOS, FOSB, FOSL1, FOSL2, FOXJ3, FOXK2, FOXN3, FOXO1, FRMD4B, FRS2, FRYL, FTH1, FTL, FXN, FYN, FZD6, G2E3, G3BP2, GAB2, GABARAP, GABPB1, GADD45A, GADD45B, GALNT7, GAPDH, GARS1, GATA2, GBE1, GCH1, GCLM, GEM, GET1, GET3, GGCX, GGNBP2, GIGYF2, GINM1, GIT2, GK, GLS, GMEB2, GNA12, GNA13, GNAI1, GNAS, GNB4, GNE, GNG10, GNG4, GNL3, GNPTAB, GOLGA4, GOLM2, GOLPH3, GOLT1B, GON4L, GORASP2, GP1BB, GPAT3, GPATCH8, GPBP1, GPBP1L1, GPC5, GPCPD1, GPD2, GPR107, GPR132, GPR75-ASB3, GPSM2, GRAMD1B, GRB10, GRB2, GSK3B, GSPT1, GTF3A, GTF3C2, GTPBP1, GUSB, GYPC, H1-0, H1-10, H1-2, H1-3, H1-4, H1-5, H2AC11, H2AC12, H2AC19, H2AC20, H2AC25, H2AC6, H2AC8, H2AJ, H2AX, H2AZ1, H2AZ2, H2BC11, H2BC15, H2BC21, H2BC5, H3-3A, H3-3B, H3C2, H3C4, H4C3, H4C5, HACD3, HADHB, HAPSTR1, HARS1, HAUS4, HBB, HBEGF, HBP1, HBS1L, HDAC2, HDIP1, HECTD4, HELZ, HERC1, HERC3, HERC6, HERPUD1, HES1, HEXA, HEXD, HEXIM1, HFM1, HIF1A, HIP1R, HIVEP2, HLA-B, HLA-C, HLA-DPB1, HLA-DQA1, HLA-DQB1, HLA-DRB5, HMGA1, HMGB2, HMGN2, HMGN3, HMGN4, HMGXB4, HNRNPA1, HNRNPA1L3, HNRNPAB, HNRNPC, HNRNPF, HNRNPH2, HNRNPL, HNRNPM, HNRNPU, HOMER1, HOOK2, HOXA9, HS6ST1, HSD17B11, HSD17B12, HSH2D, HSP90AA1, HSP90B1, HSPA1A, HSPA1B, HSPA8, HSPB1, HSPD1, HSPE1, HSPH1, HTT, IARS1, ICA1L, ICE2, ID1, ID2, ID3, IDH2, IDI1, IDS, IER2, IER3, IER3IP1, IER5, IER5L, IFI44, IFI44L, IFI6, IFIT2, IFIT3, IFITM2, IFNAR2, IFRD1, IFTAP, IGF1R, IGF2BP2, IGFBP7, IGLL1, IKZF1, IL10RB, IL1B, IL6ST, ILF3, ILKAP, ILRUN, IMMP2L, ING3, INO80, INO80D, INPP4B, INPP5A, INPP5D, INSIG1, INTS10, INTS12, INTS6, INTS6L, INVS, IP6K1, IPO7, IQCJ-SCHIP1, IQGAP2, IRAG2, IREB2, IRF1, IRF9, ISG15, ISG20, ITCH, ITFG1, ITGA4, ITGA5, ITGA9, ITM2B, ITM2C, ITPKB, ITPR1, ITPRID2, IVNS1ABP, JAK3, JCHAIN, JDP2, JMJD6, JOSD1, JUN, JUNB, JUND, JUP, KANSL1, KARS1, KAT6B, KAT7, KATNBL1, KATNIP, KCTD20, KDM1A, KDM3B, KDM4A, KDM5A, KDM6A, KDM6B, KHDRBS1, KIDINS220, KIF13A, KLC1, KLF13, KLF2, KLF3, KLF4, KLF6, KLF9, KLHDC10, KLHL18, KLHL2, KLHL20, KLHL24, KLHL5, KMT2C, KMT5A, KPNA3, KPNA4, KRT10, KRT18, KRTCAP2, LAIR1, LAMP1, LANCL1, LANCL2, LAPTM4B, LARP4B, LARS1, LARS2, LATS1, LCOR, LDAF1, LDHB, LDLRAD4, LEPROT, LGALS9, LIMS1, LIN52, LIPA, LITAF, LMBRD1, LMNA, LMTK2, LOC102724023, LONP2, LPCAT2, LPXN, LRMDA, LRRC8C, LRRC8D, LRRFIP2, LSM14A, LSP1, LST1, LUC7L2, LY6E, LY75, LYL1, LYN, LYPLA1, MACF1, MACO1, MACROH2A1, MAFF, MAFG, MAGI2, MAGT1, MALT1, MAMDC2, MAML3, MAN1A1, MAN2A1, MAN2B1, MAP1LC3B, MAP2K1, MAP2K3, MAP2K4, MAP3K20, MAP3K8, MAP4K3, MAP4K5, MAPK14, MAPK1IP1L, MAPK6, MAPK8, MAPKAPK2, MARCHF3, MARCHF5, MARCHF6, MARCHF7, MARCHF8, MARF1, MARS1, MAST4, MAT2A, MAU2, MAX, MAZ, MBNL1, MBOAT7, MBP, MCCC1, MCL1, MCM9, MCTP2, MCUB, MDH2, MDM4, MECOM, MED13L, MED15, MED17, MED23, MED30, MED6, MEF2A, MEF2C, MEPCE, MESD, MEST, METRNL, METTL14, METTL16, METTL21A, MFF, MGAT5, MICOS10, MICOS13, MICU2, MIDEAS, MIDN, MIER1, MIF, MIGA1, MKNK2, MLC1, MLF1, MLF2, MLXIP, MOB4, MORF4L2, MPHOSPH9, MPO, MPP7, MRE11, MRFAP1, MRPL1, MRPL20, MRPL33, MRPL38, MRPL51, MRPS24, MRPS28, MRTFA, MRTFB, MSANTD3, MSH5, MSN, MT-ATP8, MT-CO1, MT-CO2, MT-CO3, MT-CYB, MT-ND1, MT-ND2, MT-ND3, MT-ND4, MT-ND4L, MT-ND5, MT-ND6, MTCH2, MTDH, MTG1, MTMR10, MTRFR, MX1, MXD1, MYADM, MYB, MYCT1, MYG1, MYH9, MYL12A, MYO9B, MYOM2, N4BP2, NAA16, NAA25, NAE1, NAF1, NAMPT, NARS1, NARS2, NASP, NBAS, NBPF11, NBPF12, NCBP2AS2, NCK1, NCOA2, NCOR1, NDFIP1, NDUFA11, NDUFA13, NDUFA5, NDUFA7, NDUFA9, NDUFAF6, NDUFB1, NDUFB3, NDUFC2, NDUFS4, NDUFV1, NEDD4L, NEGR1, NEK1, NEMF, NFATC1, NFATC2, NFE2L2, NFE2L3, NFIL3, NFKB1, NFKBIA, NFKBID, NFX1, NIBAN1, NIFK, NINJ1, NIPSNAP2, NKAIN2, NKTR, NLGN1, NLRC3, NLRP1, NLRP3, NME2, NNT, NOL4L, NOLC1, NOP56, NOPCHAP1, NPAT, NPEPPS, NPHP3, NR1D2, NR2C1, NR4A1, NR4A2, NR4A3, NR6A1, NRARP, NRDC, NRIP1, NSD1, NSMAF, NSMCE2, NSUN3, NSUN6, NT5C2, NT5C3A, NUBPL, NUCB2, NUCLEOLIN, NUFIP2, NUP107, NUP160, NUP214, NUP42, NUP54, NUP88, NUP93, NXT1, OAZ1, OCIAD1, OCIAD2, ODR4, OFD1, OGA, OGT, OLA1, OPA1, ORC2, ORC4, OSBP, OSBPL9, OSER1, OSM, OST4, OXR1, P2RX1, P2RY8, PABPC1, PABPN1, PACSIN2, PAFAH1B2, PAIP1, PAIP2, PAK2, PALM2AKAP2, PALS1, PAM16, PAN3, PAPSS1, PARL, PARN, PARP14, PARP4, PARP6, PARP9, PBRM1, PBX1, PCBD2, PCBP2, PCBP3, PCDH9, PCIF1, PCNX4, PDCD4, PDE1C, PDE4B, PDE4D, PDS5A, PDS5B, PDZD8, PELI1, PEX14, PFKFB3, PFN1, PGD, PGLS, PGM2L1, PHACTR1, PHACTR2, PHB1, PHB2, PHC3, PHF21A, PHIP, PHLDB2, PHLPP1, PHTF1, PHTF2, PI4K2B, PIAS1, PIAS2, PIGX, PIK3C2A, PIK3CA, PIK3CB, PIK3R1, PIM1, PIM3, PIP4K2A, PIP5K1B, PJA2, PKD2, PKM, PKN1, PKN2, PLAA, PLAAT4, PLAC8, PLAUR, PLB1, PLCB1, PLCG2, PLCL2, PLEK, PLEKHA2, PLEKHG1, PLEKHM2, PLIN2, PLIN3, PLK3, PMEPA1, PMF1, PNISR, PNP, PNRC2, POLD4, POLE, POLK, POLQ, POLR1F, POLR1H, POLR2J3, POLR2L, POU2F1, PPARD, PPDPF, PPIA, PPIP5K2, PPM1A, PPM1B, PPM1D, PPP1CA, PPP1CB, PPP1CC, PPP1R10, PPP1R12A, PPP1R15A, PPP1R15B, PPP1R16B, PPP1R2, PPP2CA, PPP2R1A, PPP2R5A, PPP2R5E, PPP3R1, PPP6C, PPP6R2, PPT1, PPWD1, PRAM1, PRC1, PRDX6, PRH1, PRIM2, PRKCB, PRKCE, PRKCH, PRKG1, PRKRIP1, PRMT3, PRMT9, PROM1, PRORP, PRPF38B, PRPF39, PRSS57, PRXL2A, PRXL2C, PSMA1, PSMA2, PSMA6, PSMB1, PSMB10, PSMB7, PSMD5, PSMD7, PSMD9, PSME3IP1, PSMF1, PTAR1, PTBP2, PTBP3, PTEN, PTGER4, PTGS2, PTP4A1, PTP4A2, PTPN1, PTPN11, PTPN2, PTPN22, PTPRA, PTPRC, PTPRE, PTRH2, PTTG1IP, PUM2, PURB, QRICH1, R3HCC1L, RAB10, RAB18, RAB1A, RAB3GAP1, RAB3GAP2, RAB5C, RAB7A, RAB8A, RABGEF1, RABL6, RAD50, RAD54L2, RALGAPA1, RALY, RANBP17, RANBP2, RANBP9, RAP1GDS1, RAP2B, RAPGEF2, RAPGEF6, RARA, RARS1, RASA1, RASGEF1B, RASSF2, RB1, RB1CC1, RBAK-RBAKDN, RBBP4, RBBP7, RBBP8, RBIS, RBKS, RBL1, RBL2, RBM14-RBM4, RBM23, RBM26, RBM27, RBM3, RBM33, RBM4, RBMS2, RBPMS, RBSN, RC3H2, RCC1, RCHY1, RCN1, RCOR1, RCOR3, REL, RELCH, RELL1, REPS1, RERE, RESF1, REST, RFC1, RFFL, RFWD3, RFX2, RGCC, RGS1, RGS13, RGS2, RHEX, RHOA, RHOH, RIC1, RICTOR, RIF1, RILPL2, RIOK3, RLF, RNASEH1, RNASEK, RNF10, RNF103, RNF111, RNF115, RNF125, RNF130, RNF149, RNF150, RNF169, RNF220, RNF34, RNF38, RNF7, RNGTT, RNMT, RNPC3, RNPS1, RO60, ROCK1, ROCK2, ROMO1, RPL13, RPL13A, RPL17, RPL21, RPL23, RPL23A, RPL24, RPL27, RPL27A, RPL31, RPL35, RPL35A, RPL36, RPL36A, RPL36AL, RPL37, RPL37A, RPL38, RPL41, RPLP0, RPLP2, RPN2, RPRD1B, RPRD2, RPS10, RPS11, RPS17, RPS18, RPS20, RPS21, RPS25, RPS27, RPS28, RPS29, RPS6, RPS6KA5, RPS9, RPSA, RRAS2, RRM2B, RRP12, RSBN1, RTCA, RTCB, RTF1, RTRAF, RTTN, RUFY2, RUNX2, RUNX3, RWDD3, S100A11, S100A6, S100A8, S100A9, S1PR4, SAMD4A, SAMD8, SAMSN1, SAP130, SARAF, SARNP, SAT1, SATB1, SC5D, SCAF4, SCAF8, SCAI, SCAMP1, SCARB2, SCCPDH, SCFD1, SCLT1, SCML2, SDE2, SDHB, SEC14L1, SEC23A, SEC24B, SEC24C, SEC61G, SEC63, SECISBP2, SECISBP2L, SELENOK, SEMA4A, SENP5, SEPSECS, SEPTIN1, SEPTIN11, SEPTIN2, SEPTIN6, SEPTIN7, SEPTIN9, SERBP1, SERP1, SERPINB9, SERPINE1, SERTAD1, SESN1, SESTD1, SETDB1, SF1, SF3B2, SF3B6, SFSWAP, SFXN1, SGIP1, SGK3, SH2B3, SH3D19, SH3KBP1, SH3RF1, SHFL, SHLD2, SHOC2, SIAH1, SIK2, SIK3, SKAP2, SKI, SKIL, SLC16A3, SLC1A4, SLC25A16, SLC25A19, SLC25A26, SLC25A36, SLC25A5, SLC2A3, SLC33A1, SLC35A3, SLC35D4, SLC35G2, SLC38A2, SLC44A1, SLC49A4, SLC66A2, SLC71A1, SLC7A5, SLC8A3, SLC9A7, SLC9A8, SLFN11, SLIRP, SLMAP, SLX9, SMAD3, SMAD4, SMAD7, SMARCA4, SMARCA5, SMARCB1, SMARCC1, SMARCE1, SMC1B, SMG7, SMIM24, SMIM7, SMURF1, SNCA, SNED1, SNRK, SNRPA, SNRPA1, SNRPC, SNRPD3, SNU13, SNW1, SNX1, SNX14, SNX3, SNX4, SNX6, SOCS5, SON, SORL1, SOS1, SOS2, SOX4, SP3, SPART, SPATA13, SPDYA, SPECC1L, SPINK2, SPNS3, SPOPL, SPPL3, SPRY1, SPTAN1, SQSTM1, SREBF2, SREK1, SRGN, SRP72, SRP9, SRSF10, SRSF11, SRSF2, SRSF3, SRSF4, SRSF5, SRSF7, SRSF9, SSB, SSBP2, SSBP3, SSH1, ST3GAL1, ST3GAL3, ST6GALNAC3, ST7, STAG1, STARD13, STARD4, STAT1, STAT3, STAT4, STING1, STK10, STK38, STMN1, STRADA, STRAP, STRN, STRN3, STT3B, STX11, STX16, STXBP2, SUCLA2, SUMF1, SUMO1, SUMO3, SUPV3L1, SV2C, SVIL, SYAP1, SYK, SYNGR1, SYTL3, TAB2, TAF1, TAF1D, TAF2, TAF9, TAFA2, TAFAZZIN, TAGLN2, TAL1, TAMALIN, TAOK1, TAOK3, TAPBP, TAPT1, TARS1, TARS3, TASOR, TASOR2, TASP1, TATDN3, TBC1D15, TBC1D23, TBL1XR1, TCAIM, TCEA1, TCEAL9, TCERG1, TCF25, TCF4, TEC, TENT5A, TEX14, TFAM, TFDP2, TFG, TFRC, TGFB1, TGFBR2, TGIF2, THOC1, THRB, THUMPD2, TIMM23B, TIMP2, TIMP3, TIPARP, TJP2, TKT, TLE4, TLE5, TLK1, TLK2, TM7SF3, TM9SF2, TM9SF4, TMA16, TMCC1, TMED10, TMED2, TMED8, TMEM14B, TMEM184C, TMEM217, TMEM50A, TMEM59, TMEM65, TMEM87A, TMOD3, TMPO, TMSB4X, TMX2, TNFAIP3, TNFRSF1B, TNKS, TNKS2, TNPO1, TNPO3, TNRC18, TNRC6A, TNRC6B, TNS3, TOB2, TOMM5, TOMM6, TOMM7, TOPBP1, TOX, TPD52, TPI1, TPM4, TPT1, TPTEP2-CSNK1E, TRAK1, TRAPPC11, TRAPPC5, TRIM24, TRIM37, TRMO, TRMT10C, TRMT112, TRRAP, TSC22D1, TSC22D2, TSC22D3, TSG101, TSPYL2, TTC21B, TTC7B, TTF1, TUBA1A, TUBA1B, TUBA4A, TUBB, TUBB4B, TUBGCP3, TUBGCP5, TUFM, TUG1, TULP4, TVP23C, TXNDC5, TXNIP, TYMS, UAP1, UBA2, UBA6, UBAC2, UBAP1, UBAP2, UBE2B, UBE2D2, UBE2D3, UBE2E1, UBE2E3, UBE2H, UBE2J1, UBE2L3, UBE2L6, UBE2S, UBE2V1, UBE2W, UBE3A, UBL5, UBR1, UBXN4, UBXN7, UFL1, UHMK1, UHRF2, UIMC1, ULK4, UNK, UNKL, UPK3BL1, UQCRC1, UQCRC2, UQCRFS1, USF3, USP12, USP14, USP22, USP3, USP32, USP33, USP36, USP37, USP42, USP47, USP6NL, UTY, VAMP2, VASH1, VAV3, VCL, VEGFA, VEZT, VIRMA, VPS33A, VPS37B, VTA1, WAC, WASHC5, WBP1, WDHD1, WDR11, WDR20, WDR26, WDR33, WDR37, WDR45B, WDR48, WDSUB1, WHAMM, WIPI2, WRN, WSB1, WWP2, XPO1, XPO4, XPO7, XRCC6, XRN1, XXYLT1, XYLT1, YARS1, YEATS2, YEATS4, YES1, YLPM1, YPEL5, YRDC, YWHAZ, YY1AP1, ZBTB1, ZBTB43, ZBTB8A, ZC3H12A, ZC3H7A, ZC3HAV1, ZCCHC8, ZDHHC14, ZDHHC17, ZDHHC20, ZER1, ZFAND5, ZFAND6, ZFP36, ZFP36L2, ZFP91, ZFR, ZFY, ZFYVE1, ZFYVE26, ZHX2, ZMIZ1, ZMYM6, ZNF10, ZNF100, ZNF107, ZNF124, ZNF14, ZNF148, ZNF254, ZNF274, ZNF292, ZNF326, ZNF331, ZNF33A, ZNF367, ZNF385D, ZNF410, ZNF43, ZNF430, ZNF506, ZNF544, ZNF551, ZNF586, ZNF644, ZNF654, ZNF682, ZNF700, ZNF704, ZNF706, ZNF709, ZNF713, ZNF714, ZNF738, ZNF766, ZNF804A, ZNF804B, ZNF852, ZNF875, ZNRD2, ZNRF2, ZSWIM6
Column: Table5.xlsx-Sheet1-Table_S5_Differentially_expressed_genes_between_aged_adult_bone_marrow_and_young_adult_bone_marrow; Table5.xlsx-Sheet1-Unnamed_6

Paper: PMC11652281
